Paper: PMC4275704
Gene lists read by software from the paper's tables and supplementary files (Rummagene). Names were converted to human gene symbols, whatever the organism studied; row order is not kept.

Column: molcell-37-12-873-880.pdf-3-Gene_symbol; molcell-37-12-873-880.nxml--Gene_symbol
Caption: 100 up-regulated genes and 83 down-regulated genes. The markedly changed genes are shown in **Table 1**  Highly dysregulated genes between cells treated with miR-183mimic and cells with negative controlSERPINB2SIGLEC14TCEB3CMSGN1LRRIQ1C13orf15FBLL1NRP2GLO1CMTM6HLA-DRB5ITGB1MICBPSEN2PDCD4CTDSP1KIAA0101ARPP19CDKL5
Genes (18): ARPP19 CDKL5 CMTM6 CTDSP1 FBLL1 GLO1 HLA-DRB5 ITGB1 LRRIQ1 MICB MSGN1 NRP2 PCLAF PDCD4 PSEN2 RGCC SERPINB2 SIGLEC14
